Gene lists read by software from the paper's tables and supplementary files (Rummagene). Names were converted to human gene symbols, whatever the organism studied; row order is not kept.

Genes (490): ABCB9 ACKR1 ADAM19 ADAMTS13 ADAMTS2 ADM2 AEBP1 AIRIM ALDH1L2 ALKBH4 AMIGO1 ANKRD16 ANKRD30BL APBA2 APBB1 AQP3 ARHGAP44 ARHGEF5 ARMC7 ASB12 ASF1B ATP2A3 ATP8B2 AURKB AVEN AVP AZU1 B4GALT2 B4GALT3 B4GAT1 BDNF BEND5 BHLHA15 BHLHE41 BIK BIRC5 BUB1 BUB1B C15orf62 C1QTNF12 C1QTNF4 C1QTNF9B C1R C1orf35 CABLES1 CACNA1I CADPS2 CAMP CAPN12 CARHSP1 CARMIL2 CASKIN2 CAV1 CBX7 CCDC102A CCDC163 CCDC78 CCNA2 CCNB2 CCNF CCR10 CCR7 CD19 CD24 CD27 CD320 CD38 CD59 CD70 CD79A CD79B CDC20 CDC25A CDC25C CDC6 CDCA3 CDCA5 CDCA7L CDCA8 CDH5 CDK1 CDK2 CDKN2A CDKN2C CDO1 CDR2 CDT1 CEACAM6 CEACAM8 CEBPE CENPA CENPM CFAP410 CGN CHAC1 CHIT1 CHPF CHRNG CHST2 CHTF18 CIT CITED2 CLMB CLPTM1L CMTM8 CNKSR1 CNOT12 COL17A1 COL4A4 COL5A2 COL9A3 CPNE5 CPSF4 CPTP CRISP3 CSKMT CSNK1E CTSG CXCR3 CYB5D2 DDX11 DEFA1 DEFA3 DENND5B DERL3 DIPK1B DMPK DNAAF2 DNPH1 DOHH DOLPP1 DPEP1 DUS1L DUSP26 DUSP4 DYNC2I2 E2F1 E2F2 E2F7 E2F8 EEIG1 ELANE ELMO3 EPPK1 ERVMER34-1 ESPL1 ESPN FAM131B FAM171A1 FAM43A FAM50B FANCG FASTK FBLN7 FBXL8 FBXO10 FKBP11 FKBP2 FXYD7 GAPDHS GFI1 GGH GJC3 GLDC GMPPB GNG7 GPAA1 GPNMB GPR19 GPRC5D GPX7 GRAP GRAPL GRWD1 GTPBP3 GTSE1 H2AC11 H2AC25 H2AX H2BC11 H2BC13 H2BC17 H2BC26 H3C13 H3C14 H3C15 H3C2 H3C3 H3C8 H4C1 H4C14 H4C2 H4C9 HAGHL HASPIN HAUS5 HDHD3 HINT2 HIP1R HIPK4 HIRIP3 HJURP HMCES HPCAL4 HSD17B1 HSD17B8 HSPG2 HYI ID3 IFI27 IFI27L1 IFNLR1 IGF1 IGFBP4 IGLL5 INCENP INO80B INTS5 IQGAP3 IRAK1 IRF2BP1 IRF4 IRX4 ITGA3 ITGB1BP2 ITM2C ITPR3 JAG2 JCHAIN JSRP1 KCNA3 KCNK5 KCNN3 KHK KIF18B KIF22 KIF2C KIFC1 KLHL14 KMT5C LAMA5 LAMC1 LARGE2 LAX1 LAYN LCN2 LDLRAD2 LGMN LIG1 LIME1 LMNB2 LMTK3 LRATD2 LRIG1 LRRC14B LSR LTF LYSMD1 LZTS2 MACROD1 MAGED1 MANF MAP3K9 MBD3 MCM3 MCM5 MCM7 MEGF6 MEIOSIN MFGE8 MGAT3 MIF MMP8 MOXD1 MPO MRPS18B MST1 MSTO1 MTSS2 MXRA8 MYBL2 MYDGF MYO1D MZB1 MZT2A MZT2B N4BP3 NAT14 NBL1 NCLN NEK2 NES NHLRC4 NMB NOG NOP53 NOP56 NRTN NSUN5 NT5C1A NT5DC2 NUBP2 NUGGC NUSAP1 OCIAD2 OGFOD2 OGFOD3 ORM1 ORM2 ORMDL3 P2RX5 PACSIN1 PAGR1 PALD1 PARM1 PARS2 PASK PDCD1 PDCD2L PDF PDIA4 PDIA5 PDXP PEBP1 PERP PGLYRP1 PHGDH PIF1 PIK3IP1 PIM2 PKMYT1 PKNOX2 PLAAT2 PLK1 PLPP5 PLXNA1 PMEPA1 PNOC POLD2 POLRMT POU2AF1 PPFIA3 PPIB PPOX PPP1R16B PRC1 PRDX4 PROB1 PRRT3 PRRT4 PRX PSAT1 PWWP3A PYCR1 PYCR3 QPCTL RAB33A RAB43 RABAC1 RAD51 RASD1 RECQL4 REPIN1 RHPN1 RNASE1 RNASE3 RNF157 RPS6KB2 RPUSD1 S1PR1 S1PR4 SAC3D1 SACK1G SALL2 SBF1 SCAMP5 SCRN2 SDC1 SDF2L1 SDR39U1 SEC11C SEL1L3 SEMA3G SEMA4G SEMA6C SHMT2 SIRT4 SIX5 SLC17A9 SLC1A4 SLC25A23 SLC25A4 SLC25A42 SLC2A5 SLC35F2 SLC38A5 SLC39A7 SLC39A8 SLC7A4 SLC7A5 SMIM24 SMIM32 SOWAHD SOX12 SPAG4 SPINDOC SPOCK2 SPPL2B SPSB3 SRM SRPRB ST6GALNAC4 STK11 STMN1 SULT1A2 SUSD3 SUV39H1 TAF6L TAFA5 TAS1R3 TCAP TCF19 TCF3 TCN1 TECPR1 TECR TEF TEX29 TFPT THAP7 THOP1 TIGD5 TIMELESS TIMM29 TIMM44 TJP3 TK1 TMEM156 TMEM177 TMEM204 TMEM37 TNFRSF13B TNFRSF13C TNFRSF17 TNFRSF25 TNK1 TOP6BL TPD52 TPX2 TRAIP TRAM2 TRIB2 TRIM47 TRIP10 TROAP TSTD1 TUBG2 TUT1 TXNDC11 TXNDC5 TYMS UBE2C UBE2T UHRF1 UPP1 VAMP1 VEGFB VPREB3 WDR54 WFS1 WNT10B WNT7A XBP1 XCR1 ZBTB32 ZBTB45 ZCCHC18 ZCCHC3 ZNF174 ZNF212 ZNF215 ZNF296 ZNF395 ZNF48 ZNF512B ZNF747 ZNF775 ZNF837 ZNHIT2 ZWINT
Column: Table_1.xlsx-S3-DEGs-Unnamed_60

Genes (221): A2M ABCC9 ABI3BP ACSM2A ACSM2B ADAM32 ADAMTS9 ADAMTSL3 ADGB ADGRL3 ALDH1A2 AMER2 ANGPTL1 ANKRD30B ANKUB1 ARHGAP26 ARHGAP28 ARMC3 ASPA ASPN ASTN2 ATF3 ATP10B B4GALNT2 BEND6 BEST1 BIVM C1orf185 C4BPB C5orf58 C8orf34 CACNB2 CASP5 CASR CC2D2A CCDC122 CCDC169 CCDC175 CCL16 CD69 CDC42EP2 CFAP69 CHP2 CMTM2 COL8A1 CXCR2 CYP46A1 DCDC2C DCHS2 DIO2 DIPK2B DISP3 DLL4 DOCK5 DUSP1 ECM2 EFCAB3 EFNA2 EGR1 EGR3 EPHA3 EPPIN FABP7 FAM135B FAM181B FAM241A FBLN1 FBXL13 FBXO15 FGF13 FOSL1 FRK FSIP2 GABRP GCNT7 GJA1 GNAT1 GPR22 GPR52 GPR83 GREM1 GRHL2 GRIA1 GRIK1 GSG1 HBEGF HCAR3 HES1 HES4 HHIP HORMAD1 HTN1 IFNG IFNK IGFL4 IL31RA IL4I1 INSL6 INSYN2B INTU IQCF3 IQCM KCNE4 KCNJ13 KCNV1 KDM6B KIAA0825 KIF1B KRTAP9-6 LCN15 LECT2 LIPF LIPK LRRK2 LRRTM2 MAB21L4 MAP3K7CL MCOLN3 MGAM2 MIPOL1 MPP4 MYLK3 MYT1L NABP1 NAMPT NAV3 NFAT5 NFIL3 NHSL1 NMNAT3 NOPCHAP1 NTRK3 OGN OLIG2 OR10G3 OR10H1 OR10K1 OR14J1 OR1A1 OR1J1 OR2G6 OR2L2 OR2M3 OR2M4 OR2T10 OR2T12 OR4F17 OR4K2 OR52K1 OR56A1 OR5A1 OR5AS1 OR5H14 OR6B1 OR6C75 OR7A17 OR8A1 OR8G1 OSM PAMR1 PCDHA4 PDZD9 PHACTR3 PLG PLN POU5F2 PPBP PRDM5 PTGS2 PTP4A1 PTPRD PZP RASGEF1B RGPD6 RGR RGS17 RGSL1 RP1 RPA4 RSPO2 S1PR3 SATL1 SCML1 SCN1A SCN2A SEMA5B SEPTIN4 SERPIND1 SGMS2 SLC30A10 SLC6A17 SNAI1 SPATA6L SPP2 SPTLC3 ST6GAL2 ST8SIA1 SULT1B1 SUMO4 TAS2R30 TAS2R43 TBC1D8B TCF7L2 TECRL TEX35 TJP1 TMC1 TMEM182 TMEM232 TMEM45A TMPRSS11B TNFSF15 TRAPPC3L TSHZ3 U2AF1 WFDC12 XKR9 ZDHHC15 ZNF117 ZNF442 ZNF695
Column: Table_1.xlsx-S3-DEGs-Unnamed_62

Genes (586): A2M ABCB9 ABCC9 ABI3BP ACKR1 ACSM2B ACSS1 ADAM32 ADAMTS13 ADAMTS9 ADAMTSL3 ADGB ADGRL3 ADM2 AEBP1 AHDC1 AIRIM ALDH1L2 ALKBH4 AMER2 AMIGO1 AMN ANGPTL1 ANKRD16 ANKRD30B ANKRD30BL ANKUB1 ANO9 APBA2 APBB1 APOBEC3H ARFGAP1 ARHGAP26 ARHGAP28 ARMC3 ARMC7 ASB12 ASF1B ASPN ASTN2 ATAD3B ATF3 ATG4D ATP10B ATP2A3 ATP8B2 AURKB AVEN B3GAT3 B3GNT9 B4GALNT2 B4GALT3 BAK1 BCL2L12 BCL9L BDNF BEND5 BEND6 BEST1 BHLHA15 BIK BUB1 C15orf62 C1QTNF4 C1QTNF9B C1orf167 C1orf185 C1orf35 C5orf58 C8orf34 CACNB2 CACTIN CADPS2 CAMP CAPN12 CAPN15 CARHSP1 CARMIL2 CASKIN2 CASP5 CAV1 CBX7 CC2D2A CCDC137 CCDC78 CCHCR1 CCL16 CCNA2 CCNB2 CCR10 CCR7 CD19 CD320 CD38 CD69 CD70 CDC25A CDC25B CDC42EP2 CDC6 CDCA3 CDCA5 CDCA7L CDH5 CDK2 CDKN2A CDKN2C CDO1 CDR2 CDT1 CEACAM8 CEBPE CENPA CENPM CFAP410 CFAP69 CFAP73 CHAC1 CHAD CHIT1 CHP2 CHPF CHRNG CHST2 CIT CITED2 CLMB CLPTM1L CLUH CMTM2 CMTM8 COL16A1 COL17A1 COL5A2 COL8A1 COL9A3 CPNE5 CRISP3 CSKMT CTR9 CTSG CTU2 CXCR2 CXCR3 CXCR6 CYB5D2 CYP46A1 D2HGDH DCDC2C DCHS2 DDX11 DEFA1 DEFA3 DEGS2 DENND5B DERL3 DIO2 DIPK2B DISP3 DLL4 DNAAF2 DNPH1 DOCK5 DPEP1 DUS1L DUSP1 DUSP26 DUSP4 DYNC2I2 E2F1 E2F7 ECM2 EEIG1 ELANE EPHA3 EPOP EPPIN EPPK1 ERVMER34-1 ESPL1 FABP7 FAM131B FAM135B FAM181B FAM241A FAM43A FASTK FBLN1 FBXL13 FBXL6 FBXO10 FBXO15 FBXO31 FBXO46 FGF13 FKBP11 FLYWCH1 FN3KRP FOSL1 FRK FSCN1 FSIP2 FXYD7 GAPDHS GAS6 GCNT7 GGH GJA1 GJC2 GMPPB GNAT1 GNG7 GPNMB GPR19 GPR22 GPR25 GPRC5D GPT2 GRAP GRAPL GREM1 GRHL2 GRIA1 GRIK1 GRWD1 GSG1 GTPBP3 H2AC11 H2AC25 H2AX H3C2 H3C3 H4C2 H4C9 HAGHL HASPIN HAUS5 HBEGF HCAR3 HDAC7 HDHD3 HES1 HES4 HHIP HINT2 HIP1R HIPK4 HJURP HMCES HPCAL4 HSD17B1 HSD17B8 HSPG2 IFNG IFNK IFNLR1 IGFBP4 IGFL4 IGLL5 IGSF8 IL31RA IL4I1 INAVA INCENP INSL6 INSYN2B INTS5 INTU IQCF3 IQCM IRAK1 IRF2BP1 IRF4 IRS1 IRX4 ITGA3 ITGB1BP2 ITM2C ITPR3 JAG2 JCHAIN KANK1 KCNA3 KCNJ13 KDM6B KIAA0825 KIF1B KIF21B KIF2C KIFC1 KLHL14 KMT5C LARGE2 LAYN LCN15 LCN2 LDLRAD2 LECT2 LIG1 LIME1 LIPF LIPK LMTK3 LPCAT4 LRATD2 LRIG1 LRRC14B LRRC45 LRRK2 LRWD1 LSR LTF LTK LYSMD1 LZTS2 MAGED1 MAMDC4 MAP3K10 MAP3K7CL MAP3K9 MBD3 MBLAC1 MCM3 MCM7 MCOLN3 MEGF6 MEGF8 MEIS2 MFGE8 MGAM2 MGAT3 MMP8 MOGS MPO MPP4 MST1 MTSS2 MXRA8 MYBBP1A MYDGF MYLK3 MYO1D MYT1L MZT2A MZT2B N4BP3 NABP1 NAMPT NAT14 NBL1 NECAB3 NEK2 NES NFIL3 NLGN2 NMB NMNAT3 NOG NOP53 NOP56 NSUN5 NT5DC2 NUBP2 NUGGC OCIAD2 OGFOD2 OGN OR10G3 OR14J1 OR1J1 OR2G6 OR2L2 OR2M4 OR2T10 OR2T12 OR4F17 OR52K1 OR56A1 OR5A1 OR5AS1 OR6B1 OR6C75 OR8A1 OR8G1 ORM1 ORMDL3 OSM PACSIN1 PAGR1 PALD1 PAMR1 PARS2 PCDHA4 PDCD1 PDIA4 PDIA5 PDZD9 PEBP1 PGLYRP1 PHACTR3 PHGDH PHRF1 PIF1 PIM2 PKD1 PKN3 PKNOX2 PLAAT2 PLG PLK1 PLN PLXNA1 PMEPA1 PNOC POLD2 POLRMT POU5F2 PPBP PPFIA3 PPIB PPOX PPP1R16A PPP1R16B PRC1 PRDM5 PRDX4 PRMT7 PRR5 PRRT4 PRX PSAT1 PTP4A1 PWWP3A PYGO2 QPCTL RAB33A RABEP2 RAD51 RAD9A RASGEF1B RCCD1 RECQL4 REPIN1 RGPD6 RGR RGSL1 RHBDD3 RHPN1 RNASE1 RNF157 RP1 RPS6KB2 RPUSD1 RRBP1 RSPO2 RTEL1 RTKN S1PR4 SAC3D1 SALL2 SBF1 SCAMP5 SCML1 SCN1A SCN2A SCRIB SCRN2 SDR39U1 SEC11C SEL1L3 SEMA4G SEMA6C SEPTIN4 SERPIND1 SGMS2 SLC1A4 SLC25A23 SLC25A4 SLC25A42 SLC30A10 SLC35F2 SLC39A7 SLC39A8 SLC41A1 SLC52A2 SLC7A4 SLC7A5 SMIM24 SMIM32 SNAI1 SPAG4 SPATA6L SPINDOC SPOCK2 SPP2 SPPL2B SPTBN5 SPTLC3 SSTR3 ST8SIA1 SULT1B1 SUV39H1 TAF1C TAF6L TAFA5 TAOK2 TAS1R3 TAS2R30 TBC1D8B TCF3 TCF7L2 TECPR1 TECR TEF TEX29 TEX35 TFPT TIGD5 TIMM29 TJP3 TK1 TMC1 TMC6 TMEM156 TMEM177 TMEM184B TMEM204 TMEM232 TMEM45A TMUB1 TNFRSF13B TNFRSF13C TNFRSF17 TNFSF15 TNK1 TPD52 TPRA1 TPX2 TRAM2 TRAPPC3L TRIM47 TRIP10 TROAP TSHZ3 TSR3 TSTD1 TXNDC5 TYMS U2AF1 UBALD1 UBASH3A ULK3 UNKL UPP1 USP11 VAMP1 VEGFB VPREB3 WDR62 WFDC12 WNT10B WNT7A XBP1 XCR1 ZBTB32 ZCCHC3 ZDHHC15 ZFPM1 ZNF117 ZNF174 ZNF212 ZNF282 ZNF296 ZNF395 ZNF442 ZNF48 ZNF512B ZNF526 ZNF574 ZNF579 ZNF628 ZNF695 ZNF747 ZNF775 ZSWIM3 ZWINT
Column: Table_1.xlsx-S3-DEGs-Unnamed_64

Genes (121): ACSM2A ADAM19 ALDH1A2 AQP3 ARHGEF5 AVP AZU1 B4GALT2 B4GAT1 BHLHE41 BIRC5 BIVM C1QTNF12 C1R CABLES1 CACNA1I CASR CCDC102A CCDC122 CCDC175 CCNF CD24 CD27 CD79A CDC20 CDC25C CDCA8 CDK1 CEACAM6 CNKSR1 CNOT12 COL4A2 CSNK1E DOHH E2F2 E2F8 EFNA2 FAM171A1 FANCG FBLN7 FKBP2 GJC3 GPR52 GPX7 H2BC13 H3C14 H3C15 H3C8 H4C1 H4C14 HIRIP3 ID3 IFI27 IFI27L1 IGF1 JSRP1 KCNK5 KCNN3 KCNV1 KIF18B KRTAP9-6 LMNB2 MACROD1 MANF MCM5 MEIOSIN MORC1 MOXD1 MRPS18B MYBL2 NCLN NHLRC4 NHSL1 NOPCHAP1 NRTN NT5C1A NUSAP1 OGFOD3 OLIG2 OR10H1 OR2M3 OR5H14 ORM2 P2RX5 PARM1 PDCD2L PDXP PIK3IP1 PTPRD PYCR3 RABAC1 RASD1 RD3L RPA4 S1PR1 SACK1G SATL1 SDC1 SDF2L1 SEMA5B SHMT2 SLC2A5 SLC38A5 SLC6A17 SOWAHD SOX12 SRM SRPRB STMN1 SULT1A2 SUMO4 TCF19 TCN1 THAP7 TIMM44 TMEM37 TUBG2 TXNDC11 UBE2C VMP1 XKR9
Column: Table_1.xlsx-S3-DEGs-Unnamed_66

Genes (343): ABCD1 ABI3 ABTB2 ACOT9 ACTA2 ADA2 ADAMTSL4 ADAR ADCY7 ADPRH AGRN AMBRA1 ANKFY1 ANKRD22 AP5B1 APOBEC3A APOBEC3B APOBEC3F APOL1 APOL2 APOL6 ARHGAP23 ARHGEF10L ARHGEF11 ATF3 ATF5 AXL BAHCC1 BATF2 BATF3 BRCA2 BST2 C1QC C3 C3AR1 CACNA1A CAPG CASP10 CASP5 CASZ1 CBR1 CCDC194 CCL2 CCL8 CD101 CD300E CD300H CD38 CDK18 CDKL5 CDKN1A CDKN1C CDT1 CEACAM1 CIMAP1B CKB CLDN23 CLEC4F CMKLR1 CMPK2 CMTR1 CNDP2 CNP COL8A2 CSF1R CST3 CUX1 CX3CR1 CXCL10 CYP4F22 CYREN DDX60 DDX60L DHX58 DOCK4 DRAP1 DTX3L EIF2AK2 EPB41L3 EPHA2 EPHB2 EPSTI1 ETV7 EXOC3L1 FANCA FBXO6 FCN1 FCN2 FFAR2 FFAR3 FGD2 FMNL2 FXYD6 GALM GBP1 GBP5 GIMAP8 GORASP1 GPBAR1 GPD2 GPR84 GPT GRAMD1B GRIN2D GRIN3A GRN GTPBP1 GTPBP2 GUCY1A1 H1-0 H4C8 HEG1 HELZ2 HERC5 HERC6 HES4 HESX1 HSH2D IFI16 IFI27 IFI35 IFI44 IFI44L IFI6 IFIH1 IFIT1 IFIT2 IFIT3 IFIT5 IFITM1 IFITM3 IFT56 IL15RA IL1RN IL27 IL4I1 IRF5 IRF7 ISG15 ISG20 ITPRIPL2 ITSN1 JPH4 JUP KCND1 KCNMB1 KIAA0319L KIAA1958 KLHDC7B KLHDC8B KPTN LAG3 LAMP3 LAP3 LGALS3BP LGALS9 LHFPL2 LIF LILRB1 LMO2 LRRC3 LY6E MAP2K6 MARCO MASTL MDK MEFV MERTK MOB3C MOV10 MS4A7 MSR1 MT1E MT1F MT2A MUSTN1 MX1 MX2 MYD88 MYO18A MYOF NAGK NAPA NEURL1 NEXN NFKBIE NHSL1 NID1 NKD1 NR4A1 NTNG2 NTSR1 NUB1 OAS1 OAS2 OAS3 OASL OLFML2B OSBPL5 OTOF P2RX7 P2RY6 PARP10 PARP12 PARP14 PARP9 PDE9A PDGFRB PHACTR2 PHF11 PIK3AP1 PLAC8 PLAGL2 PLSCR1 PLXNB2 PML PNPT1 PPL PPM1K PRELID3A PRKCE PRKD2 PTPRO PTPRU RAPGEF3 RBCK1 RBM43 RET RGS12 RHBDF2 RIGI RIN1 RIN2 RNF213 RNF31 RPP25 RSAD2 RSPH9 RTCB RTL5 RTP4 RUBCN RUFY4 S1PR2 SAMD4A SAMD9 SAMD9L SCARB2 SCD SCIMP SDC3 SDS SDSL SECTM1 SEPTIN4 SERPINB9 SERPING1 SHFL SHISA5 SIGLEC1 SIGLEC11 SIGLEC14 SIGLEC16 SLC1A3 SLC22A16 SLC24A4 SLC27A3 SLC35F6 SLC37A2 SLC49A3 SLC6A12 SLFN12 SMTNL1 SOCS1 SP100 SP110 SP140 SPATS2L SPN SPTLC2 SRC SRGAP2 SSTR3 STAC3 STAT1 STAT2 STIMATE TBC1D24 TBC1D8 TCF7L2 TCN2 TDRD7 TENT5A TGM2 TIMM10 TJP2 TLDC2 TLR7 TMEM106A TMEM123 TMEM140 TMEM150B TMEM229B TMEM255A TMEM268 TMEM51 TMPPE TNFAIP6 TNFRSF8 TNFSF10 TNFSF13B TOR1B TPP1 TRAFD1 TRANK1 TRIM14 TRIM21 TRIM22 TRIM25 TRIM38 TRIM5 TRIM56 TRIM6 TRIM69 TSGA10IP TTC21A TYMP UBE2L6 UBE2O UBQLNL UNC93B1 UPP1 USP18 WARS1 XAF1 XRN1 ZBP1 ZC3HAV1 ZCCHC2 ZFYVE26 ZNF496 ZNF703 ZNFX1
Column: Table_1.xlsx-S3-DEGs-Unnamed_68

Genes (264): ABHD13 ACSL6 ACTR6 AKAP19 ALOX12B ANKRD36 ANKRD36C ANKRD49 ANXA1 AREG ARG1 ARGLU1 ARL3 ATOSA ATP5MG ATP5MJ BCL2A1 BEX2 BLOC1S2 BORCS7 C12orf57 C1D CA4 CAPZA2 CAVIN2 CCDC112 CCDC66 CCNC CD1C CEP290 CEP70 CEP85L CFAP36 CFAP45 CFAP70 CGRRF1 CLEC2B CLEC9A CLK1 CLK4 CMPK1 COLEC12 COMMD10 COMMD3 COMMD6 COPS2 COX7B COX7C CRBN CXCL1 CXCL6 CXCL8 DBI DNAJC19 DORIP1 DPEP3 DPH5 DPY30 DUSP1 EAF2 EEF1A1 EEF1B2 EFHC2 EGR3 EIF3E EMC2 ENTPD2 ERMN EVI2A FAM227B FAM76B FANCM FAU FCER1A FOS FOSB G0S2 GCNT4 GKAP1 GNG11 GNL3 GOLGA8A GPATCH11 GPR160 GRAMD1C GTF2F2 GTSF1L GZMK HIGD1A HINT1 HMGB1 HMGB2 HPGD IDI1 IFRD1 IMMP1L ITGB3BP KATNBL1 KLRB1 LARP7 LPAR6 LSM3 LSM5 LSM8 LZTFL1 MED31 MED7 METTL5 MKKS MLF1 MMS22L MOB4 MRPL1 MRPL22 MRPL47 MRPL50 MRPS33 MTERF1 MTERF2 NDUFA5 NDUFAF2 NDUFAF8 NDUFB3 NDUFS5 NFYB NMD3 NPR2 NRCAM NSMCE2 NUDCD1 ORM1 ORM2 OSBPL8 OXSM PAGE2B PCMTD2 PDCD10 PDIK1L PFDN4 PFN2 PLAAT1 POLR2K PPBP PPIG PPP4R2 PRIMPOL PSMC6 PTBP2 PTGS2 PTRHD1 RCN2 RFLNB RGS2 RPGR RPL10A RPL11 RPL13A RPL21 RPL22L1 RPL23 RPL24 RPL26 RPL27 RPL27A RPL3 RPL30 RPL31 RPL32 RPL34 RPL35 RPL37 RPL39 RPL4 RPL41 RPL5 RPL7 RPL9 RPLP0 RPS10 RPS13 RPS14 RPS16 RPS18 RPS20 RPS21 RPS23 RPS24 RPS25 RPS27 RPS27A RPS27L RPS29 RPS3 RPS3A RPS5 RPS6 RPS7 RPS8 RPSA RWDD1 RWDD2A S100A8 SEM1 SERF1B SFN SH2D1A SLC26A11 SLC35A1 SLIRP SMIM11 SNRPE SOAT2 SOCS5 SPX SRGN SVIP TATDN1 TBC1D4 TC2N TGM3 TIMM8B TMA7 TMEM117 TMEM126B TMEM182 TMEM267 TOGARAM1 TOMM5 TOMM7 TPRKB TPT1 TRAPPC2B TRAT1 TRDMT1 TRMT11 TTC33 TXNDC9 TZMP1 UQCRB UQCRH UQCRHL USP53 VCPKMT VNN1 WNT10B XKR6 XRCC4 YAF2 ZCCHC10 ZFAND1 ZFP37 ZNF141 ZNF277 ZNF302 ZNF493 ZNF529 ZNF568 ZNF571 ZNF582 ZNF737 ZNF799 ZNF83 ZNF85 ZNF92
Column: Table_1.xlsx-S3-DEGs-Unnamed_70

Genes (6): CD163L1 PRELID3A TMPPE UPP1 WNT4 ZNF587
Column: Table_1.xlsx-S3-DEGs-Unnamed_72

Genes (132): ACTR6 AK6 AKAP19 ATG5 ATP6V1G1 BCL2A1 BIRC2 BLOC1S2 CAPZA2 CARD16 CASP3 CCDC66 CCDC82 CCL4L2 CCNC CEP70 CGRRF1 CLEC2B CLK4 COMMD6 COMMD8 COPS2 COX7B CXCL1 CXCL10 CXCL8 DBI DDIT3 DNAJC19 DPH5 DUSP1 DYNLT3 EAF2 EEF1B2 EGR1 EGR2 EGR3 EMC2 EVI2A FGFR1OP2 FOS FOSB G0S2 GIMAP2 GNG11 GSKIP HIGD1A HMGB2 HNMT HPGD HSPA14 IDI1 ITGB3BP KLRB1 KLRF1 KRCC1 LAMTOR3 LARP7 LPAR6 LSM3 LSM8 LXN LY96 MAP3K7CL MOB4 MRPL32 MRPL50 MTX2 MYBL1 MYNN NDUFAF2 NMD3 NT5C3A OSM PCNP PFDN4 PFDN5 PMAIP1 POLR2K PPBP PPIG PSMC6 PTBP2 PTGS2 PTS PYROXD1 RAB18 RBIS RCN2 RGS18 RGS2 RPL21 RPL23 RPL26 RPL31 RPL34 RPL39L RPL7 RPL9 RPS24 RPS27L RPS3A RPS7 RSL24D1 RWDD1 SELENOK SLIRP SNRPE SRGN SUB1 SVIP TAF13 TATDN1 TFEC TNFAIP6 TPT1 TRAPPC13 TRAT1 TRIAP1 TSLIG1 TTC32 TTC33 TWF1 TXNDC9 UQCRB XRCC4 YAF2 ZCCHC10 ZFAND1 ZNF181 ZNF195 ZNF675
Column: Table_1.xlsx-S3-DEGs-Unnamed_74

Genes (55): ALPL APCDD1 BAIAP3 BRICD5 C12orf57 CA4 CD1C CEACAM19 CFAP45 CHI3L1 CLMB COLEC12 CRIP2 DBNDD1 DPEP3 EEF1B2 ENTPD2 EPHB4 FAM177B GPR157 GTSF1L ITGB4 KCNS1 KISS1R KREMEN1 MPP2 MYBPH NECAB2 NMB ORM1 ORM2 PGA4 PGBD5 PI3 PRIMPOL RFLNB RPL10 RPL13 RPL3 RPL4 RPL7 RPS18 RPS5 RPS6 SLC16A11 SLC27A5 SLPI SPEG SYNPO TGM3 TMEM182 TP53INP2 UPP1 UQCRHL ZNF771
Column: Table_1.xlsx-S3-DEGs-Unnamed_76

Genes (279): ABCA1 ABTB2 ACOT9 ACTA2 ADA2 ADAMTSL4 ADAP2 ADAR ADM ADPRH AGRN AIM2 ANKFY1 APOBEC3A APOBEC3B APOL1 APOL6 ARR3 ATF3 ATF5 AXL AZI2 BATF2 BLVRA BMPR2 BRCA2 BST2 C1GALT1 C1QA C1QB C1QC C3 C3AR1 CACNA1A CALHM6 CASP1 CASP5 CBR1 CCDC194 CCL2 CCL8 CCRL2 CD274 CD2AP CD300E CD300H CD38 CDK18 CDKN1A CEACAM1 CETP CGAS CHMP5 CIMAP1B CLDN23 CLEC4F CMKLR1 CMPK2 CMTR1 CNP CROCC2 CTSL CXCL10 CYP4F22 DBF4B DDX60 DDX60L DHX58 DISC1 DRAP1 DTX3L DUSP5 EIF2AK2 EPB41L3 EPHB2 EPSTI1 ETV7 EXOC3L1 FAM8A1 FANCA FBXO39 FBXO6 FFAR2 FFAR3 FGD2 FMNL2 FRMD3 FRRS1 GALM GBP1 GBP3 GBP5 GCH1 GPBAR1 GRAMD1B GTPBP2 GUCY1A1 H1-0 HDX HEG1 HELZ2 HERC5 HERC6 HES4 HSH2D IDO1 IFI16 IFI27 IFI35 IFI44 IFI44L IFI6 IFIH1 IFIT1 IFIT2 IFIT3 IFIT5 IFITM1 IFITM3 IFT56 IL1RN IL27 IPO4 IRF5 IRF7 ISG15 JAK2 JPH4 JUP KCND1 KCTD14 KIAA1958 KLHDC7B KPTN LAMP3 LAP3 LDLR LGALS3BP LGALS9 LHFPL2 LIF LILRB1 LILRB4 LMNB1 LMO2 LY6E LYSMD2 MAFB MARCO MASTL MATCAP1 MDK MESP2 MGLL MLKL MOV10 MS4A7 MT2A MX1 MX2 MYOF NAPA NDC80 NEURL1 NEXN NKD1 NR4A1 NT5C3A NTNG2 NUB1 OAS1 OAS2 OAS3 OASL OSBPL5 OTOF P2RY2 P2RY6 PABIR3 PARP10 PARP12 PARP14 PARP9 PHACTR2 PHF11 PI4K2B PIK3AP1 PIWIL4 PLAC8 PLSCR1 PLSCR4 PML PNPT1 PPL PPM1K PRKCE PTP4A1 PTPRO PTPRU RBBP8 RBM43 RGL1 RGS12 RIGI RIN2 RNF213 RSAD2 RSPH9 RTP4 RUBCN RUFY4 SAMD4A SAMD9 SAMD9L SAT1 SCARB2 SEPTIN4 SERPING1 SHFL SHISA5 SIGLEC1 SLC27A3 SLFN12 SMTNL1 SOCS1 SP100 SP110 SP140 SPATS2L SPTLC2 SRGAP2 SRGAP2B SRGAP2C STAC3 STARD8 STAT1 STAT2 STX11 TAF13 TCF7L2 TCN2 TDRD7 TENT5A TFEC TIMM10 TMEM123 TMEM140 TMEM255A TMEM268 TNFAIP6 TNFSF10 TOR1B TRAFD1 TRIM14 TRIM21 TRIM22 TRIM25 TRIM38 TRIM5 TRIM6 TRIM69 TTC21A TTYH3 TYMP UBE2L6 UNC93B1 USP18 VRK2 WARS1 XAF1 XRN1 ZBP1 ZC3HAV1 ZCCHC2 ZFYVE26 ZNF496 ZNF684 ZNF703 ZNFX1
Column: Table_1.xlsx-S3-DEGs-Unnamed_78

Genes (26): BCL2A1 CARD16 CHMP5 CMPK2 CXCL10 DDX60 EIF2AK2 EPSTI1 HERC5 IFI44 IFI44L IFIH1 IFIT1 IFIT2 IFIT3 IFIT5 ISG15 LAMP3 NDUFA5 OAS3 RPL26 RPL36A RPL7 SAMD4A UPP1 USP18
Column: Table_1.xlsx-S3-DEGs-Unnamed_80

Genes (10): CALY CD1E MAP2K3 MBNL3 MT-ATP8 MT-ND4 RTBDN SARDH SMIM24 TGM2
Column: Table_1.xlsx-S3-DEGs-Unnamed_82

Genes (42): CARD16 CHMP5 CMPK2 DDX60 DDX60L DHX58 EIF2AK2 EPSTI1 GBP1 HELZ2 HERC5 HERC6 IFI44 IFIH1 IFIT1 IFIT2 IFIT3 IFIT5 ISG15 JAK2 KIAA1958 LAMP3 LAP3 OAS3 PARP14 PLSCR1 PLSCR2 RIN2 RTP4 SAMD4A SAMD9L SPATS2L STAT1 TMEM123 TNFSF10 TOR1B TRIM22 TRIM5 USP18 ZCCHC2 ZNG1B ZNG1E
Column: Table_1.xlsx-S3-DEGs-Unnamed_86

Genes (47): B2M CD69 CENPQ CHMP5 COMMD6 CXCL10 DDX60 EMC2 EPSTI1 GBP1 HERC5 IFI27 IFI44 IFIH1 IFIT1 IFIT2 IFIT5 ISG15 JAK2 LAMP3 LAP3 METTL18 MIS18A NCK1 NDUFA5 PLSCR1 PMAIP1 RPL26 RPL26L1 RPL31 RPL34 RPL36A RSAD2 RTP4 SAMD4A SERPINI1 SPATS2L TMEM123 TMEM126B UPP1 UQCRB USP18 VPS13A ZCCHC10 ZNF92 ZNG1E ZRANB2
Column: Table_1.xlsx-S3-DEGs-Unnamed_88

Genes (41): AQP1 ASCC2 ATP6V0D1 ATXN7 BCL2L1 BLVRB CD79A CXCR2 DENND1C DYSF ENG EPB42 FCN2 FOXH1 GP1BA HIP1 IL6R INPP5K IRF8 KLF1 MAST3 MICAL2 MT-ND4 MXI1 NCF4 OAZ1 ORM1 OSBP2 PTAFR PTPN6 RBM4 RNASET2 SHKBP1 TBKBP1 TNS1 TREM1 TSC22D3 UBB UCP2 UNC119 YBX3
Column: Table_1.xlsx-S3-DEGs-Unnamed_90

Genes (17): BATF2 GBP1 HERC5 IFI27 IFI44 IFIT1 IFIT2 IFIT3 ISG15 LAMP3 OAS3 RSAD2 RTP4 SPATS2L UPP1 USP18 ZCCHC2
Column: Table_1.xlsx-S3-DEGs-Unnamed_92

Genes (51): APOL1 CMTR1 DDX60 DDX60L DOCK8 EPB41L3 EPSTI1 ETV7 FBXO11 FMNL2 GIT2 HELZ2 HERC5 HIF1A IFIH1 IFIT1 IFIT2 IFIT3 KIDINS220 KMT2C MAP1LC3B MORC3 MX1 NPTN NT5C3A OASL OGA PARP9 PHF11 RPS5 RSAD2 SAMD9 SCARB2 SNTB1 SPATS2L SRBD1 STAT1 TMEM165 TNFSF10 TOR1B TRIM38 UBE2L6 UPP1 USP25 VCPIP1 XAF1 ZC3HAV1 ZCCHC2 ZFP36L2 ZNF564 ZNF684
Column: Table_1.xlsx-S3-DEGs-Unnamed_96

Genes (6): CXCR2 MT-ATP8 MT-ND4 MXI1 PTPN6 UCP2
Column: Table_1.xlsx-S3-DEGs-Unnamed_102

Genes (63): ADM ANKRD20A1 APOBEC3A APOBEC3A_B BTK CAMP CCDC169 CDC5L CTSZ CXCL8 DEFA1 DEFA1B DEFA3 DNAH3 ELANE ERP29 FGF7 FOLR3 GRIK2 HERC5 HES1 HIRA HP HPR IER3 IFI27 IFI44 IFI44L IFIT1 IL6 KCNH7 KCTD14 LCN2 MAGOH MAGOHB MCEMP1 MMP8 MS4A4A NDUFC2 NDUFC2-KCTD14 OPHN1 OR4F16 OR4F21 OR4F29 OR4F3 PIP5K1A RASEF RECK RETN RNASE3 S100A12 S100P SCD5 SH3GL3 SLC25A16 SLC4A4 SLPI TMEM107 TNF TNFAIP6 TRIM4 UPP1 ZNF595
Column: Table_1.xlsx-S3-DEGs-Unnamed_104

Genes (35): ABAT BICD2 C5orf24 CLIC3 CLK4 CRIM1 DCAF16 DLG5 DNAJC21 ENPP5 F2R GCLM ITCH KIAA1671 NAA50 PALLD PCYOX1 PRSS23 RASA4 RASA4B RASSF5 REL RSRC1 RTN1 SLFN13 SNAP23 SPX STK26 TNIK TPR TRAF3IP3 USP9Y YPEL1 ZFP90 ZNF880
Column: Table_1.xlsx-S3-DEGs-Unnamed_106

Genes (1047): AASDHPPT ACADM ACAT1 ACAT2 ACBD3 ACP1 ACTL6A ACYP2 ADA ADAM19 ADGRG5 ADH5 ADK AGA AGMAT AHCY AIFM1 AK3 AKR1B1 ALDH18A1 ALDH1L2 ALG13 ALG14 ALG5 ALG8 ALG9 ALYREF AMIGO3 ANAPC11 ANAPC5 ANKRD16 ANKRD28 ANLN ANP32E APEX1 API5 APOBEC3B APOLD1 APOO AQP3 ARF4 ARFGAP3 ARHGAP42 ARL1 ARL14EP ARL5A ARPC5L ASF1A ASNS ASNSD1 ASPM ASXL1 ATAD2 ATF7IP2 ATOSA ATP5F1A ATP5F1B ATP5F1D ATP5IF1 ATP5MC1 ATP5MC3 ATP5ME ATP5MG ATP5PB ATP5PF ATP8B2 ATXN1 AURKA AURKB AVEN B9D1 BAG2 BBIP1 BCKDHB BCL2L11 BFSP2 BHLHA15 BHLHE41 BIRC5 BLNK BLOC1S5 BMP8B BNIP3 BOLA3 BORA BPNT2 BRI3BP BRIX1 BRMS1L BTG3 BUB1 BUB1B BUB3 BZW2 C12orf75 C16orf95 C1GALT1C1 C1QBP C9orf40 CACYBP CADM1 CALU CANX CASP3 CAV1 CBR4 CBX5 CCDC117 CCDC167 CCDC34 CCDC47 CCNA2 CCNB1 CCNB2 CCNC CCND2 CCNE1 CCNE2 CCNF CCR10 CCR2 CCT2 CCT3 CCT4 CCT6A CCT7 CD19 CD27 CD320 CD38 CD59 CD70 CD8B CDC20 CDC23 CDC25A CDC45 CDC6 CDC7 CDCA2 CDCA3 CDCA4 CDCA5 CDCA7 CDCA8 CDK1 CDKN2C CDKN3 CDR2 CDT1 CENPA CENPE CENPF CENPH CENPK CENPL CENPM CENPN CENPQ CENPS-CORT CENPU CENPV CENPW CEP128 CEP43 CEP55 CEP76 CEP78 CEP83 CEP97 CETN3 CFAP68 CFAP97 CHAC2 CHCHD2 CHCHD7 CHEK1 CKAP2 CKAP2L CKS1B CKS2 CLCC1 CLDND1 CLEC2D CLIC4 CLINT1 CLPTM1L CMC1 CMSS1 CNIH1 CNOT9 CNPY2 COBLL1 COCH COG6 COL4A4 COMMD1 COMMD3 COPB2 COPS3 COPS4 COPS8 COPS9 COQ3 CORT COX11 COX16 COX18 COX5A CPNE5 CPSF3 CPSF6 CRELD2 CREM CRIP1 CRLS1 CRYZ CSE1L CTLA4 CTPS1 CXCR3 CXXC5 CYCS DAD1 DBF4 DCAF13 DCPS DCUN1D5 DDOST DDX1 DDX39A DDX47 DEF8 DENND5B DEPDC1 DEPDC1B DERL1 DERL3 DHFR DIAPH3 DIMT1 DIPK1A DKC1 DLGAP5 DNAAF2 DNAAF5 DNAJB11 DNAJB9 DNAJC1 DNAJC10 DNAJC3 DNAJC9 DNPH1 DONSON DPM1 DSCC1 DSTN DTD2 DTL DTYMK DUSP5 DUT DYNC2I2 DYNLT2B E2F5 E2F7 E2F8 EAF2 EBAG9 EBNA1BP2 EBP ECHDC1 ECT2 EDEM1 EEF1AKMT1 EEF1B2 EEF1E1 EEF2 EFCAB11 EFCAB7 EFHC1 EI24 EIF2A EIF2AK3 EIF2D EIF2S1 EIF2S2 EIF2S3 EIF3C EIF3CL EIF3F EIF3L EIF4B EIF4E EIF5 ELAVL1 ELL2 ELMOD2 ELOC EME1 ENOPH1 ENOSF1 ENTPD1 ENTPD7 EPRS1 ERAP1 ERGIC2 ERLEC1 ERN1 ERO1A ESCO2 ESPL1 ETS1 EXO1 EXOSC8 EZH2 FAABTP FABP5 FAHD2A FAM111B FAM162A FAM216A FAM3C FANCD2 FANCG FANCI FASTKD1 FBL FBXO16 FBXO4 FBXO5 FBXW7 FCRL5 FDPS FDX1 FEN1 FGFR1OP2 FH FIRRM FKBP11 FKBP2 FKBP3 FKBP7 FOCAD FOXM1 FOXRED1 FUT8 FXN FXR1 G3BP1 GADD45GIP1 GALNT2 GAR1 GCSH GFI1 GFPT1 GGH GHITM GINS1 GINS2 GINS3 GJA9 GLCCI1 GLDC GLRX5 GLS GMNN GMPPB GNAS GNG7 GNL3 GNPNAT1 GOLPH3L GORASP2 GPATCH11 GPR160 GPR183 GPRC5D GPRIN3 GPX7 GSPT1 GSPT2 GSTCD GTF2A1 GTF2H3 GTF3A GTSE1 GYPC GZMK H2AX H2AZ1 H2AZ2 H4C1 H4C11 H4C12 H4C13 H4C14 H4C15 H4C16 H4C2 H4C3 H4C4 H4C5 H4C6 H4C8 H4C9 HACD3 HADH HAT1 HAUS1 HBS1L HDDC2 HDLBP HELLS HERPUD1 HIBCH HINT1 HINT2 HJURP HLTF HMBS HMGB1 HMGB3 HMGN3 HMGN5 HMMR HNRNPA3 HNRNPAB HNRNPDL HOPX HS2ST1 HSD17B10 HSP90AA1 HSP90AB1 HSP90B1 HSPA13 HSPA14 HSPA5 HSPA9 HSPD1 HSPE1 HYCC1 HYOU1 IARS1 IBTK IDE IDH2 IDH3A IER3IP1 IFNG IFNLR1 IFT25 IGF1 IGH IGK IGLL5 IKZF1 ILF2 IMMP1L IMP4 IPO5 IRF4 ITCH ITGA4 ITGAE ITGB1 ITGB1BP1 ITGB3BP ITM2C JCHAIN KCNN3 KCNQ5 KCTD14 KDELR2 KIF11 KIF14 KIF15 KIF18A KIF18B KIF20A KIF2C KIF4A KLHDC2 KLHL14 KLHL7 KNL1 KNSTRN KNTC1 KPNA2 KRT10 LAMC1 LANCL2 LARP1B LAX1 LDAH LDHB LIMA1 LIME1 LMAN1 LMAN2 LOC100996696 LRR1 LRRC59 LRRC75A LSM5 LSM7 LTAP1 LZTFL1 MAD2L1 MAGED1 MAGEH1 MAGT1 MALSU1 MAN1A1 MAN1A2 MAN2A1 MANEA MANF MAPK6 MBNL2 MCEE MCFD2 MCM10 MCM2 MCM3 MCM4 MCM5 MCM6 MCM7 MCTS1 MCUR1 MDFIC MDH1 MEF2C MEI1 MELK MET METTL23 METTL5 METTL8 MFF MGAT2 MIF MIMS1 MIS18A MIX23 MKI67 MKKS MLEC MLIP MND1 MORF4L2 MOSPD1 MPC2 MPHOSPH9 MREG MRPL11 MRPL12 MRPL13 MRPL15 MRPL19 MRPL23 MRPL3 MRPL35 MRPL36 MRPL37 MRPL39 MRPL47 MRPL50 MRPL51 MRPL52 MRPL54 MRPL57 MRPL58 MRPS10 MRPS15 MRPS16 MRPS17 MRPS24 MRPS27 MRPS28 MRPS31 MRPS33 MRPS6 MSH2 MSI2 MTCH2 MTDH MTFP1 MTFR2 MTHFD1 MTHFD1L MYCBP MYDGF MYL6B MYO1D MZB1 MZT1 MZT2A MZT2B N4BP2 NAA15 NAA50 NANS NAPG NARS2 NCAPD2 NCAPG NCAPG2 NCAPH NCOA3 NDC1 NDC80 NDFIP2 NDUFA6 NDUFA7 NDUFAB1 NDUFAF2 NDUFAF4 NDUFAF8 NDUFB11 NDUFB6 NDUFB7 NDUFB8 NDUFC2 NDUFC2-KCTD14 NDUFS3 NDUFV2 NEK2 NET1 NFYB NIF3L1 NME1 NME1-NME2 NME2 NNT NOA1 NONO NOP56 NPM1 NRAS NSD2 NT5DC1 NT5DC2 NTAN1 NUCB2 NUCKS1 NUDCD1 NUDCD2 NUDT15 NUDT5 NUF2 NUP37 NUS1 NUSAP1 NXPE3 OAT OCIAD2 ODR4 OIP5 OLA1 ORC1 ORC5 OSBPL10 OSBPL3 OSTC OXCT1 P2RX5 P4HB PABPC4 PACSIN1 PAICS PAK1IP1 PAOX PAPOLA PARK7 PARM1 PARP2 PARPBP PAXIP1 PBK PCLAF PCNA PDCD5 PDCL3 PDE4DIP PDHA1 PDHB PDIA4 PDIA5 PDIA6 PDK1 PDXP PEBP1 PERP PFAS PFDN4 PGK1 PGM3 PGP PHAX PHB2 PHF19 PHGDH PIF1 PIGK PIM2 PIP5K1B PKHD1L1 PLAAT2 PLK4 PLPP5 PM20D2 PMEPA1 PNOC PNPLA4 POGLUT2 POLA1 POLD2 POLE2 POLR2D POP5 POU2AF1 PPA2 PPAT PPHLN1 PPIB PPIL1 PPIL3 PPOX PPP1R2 PRC1 PRDM1 PRDM15 PRDX2 PRDX4 PRDX5 PRIM1 PRMT1 PRPS1 PRPS2 PRR11 PRRC1 PSAT1 PSMB4 PSMD12 PSMD14 PSMG1 PTGDR PTPN22 PTRHD1 PTTG1 PUS7 R3HCC1 RAB30 RAB40B RACGAP1 RAD1 RAD17 RAD51 RAD51AP1 RAD51C RAN RANBP1 RAP1GDS1 RAPGEF5 RBBP4 RBBP7 RBM3 RCN2 REXO2 RFC1 RFC3 RFC4 RFC5 RGCC RGS13 RIDA RINT1 RLIG1 RNASEH2A RNGTT RPA3 RPL10A RPL22 RPL22L1 RPL23 RPL26L1 RPL3 RPL31 RPL4 RPL5 RPLP0 RPN1 RPN2 RPS5 RRAS2 RRM1 RRM2 RTCA RTN4IP1 RUMY1 RUMY2 RUMY3 RUMY4 RUVBL1 RUVBL2 RWDD2A SAAL1 SACK1D SAE1 SAMM50 SAR1A SAR1B SASS6 SDC1 SDF2L1 SDHAF3 SEC11C SEC13 SEC23B SEC24A SEC61A1 SEC61B SEC61G SEC62 SEH1L SEL1L SEL1L3 SELENOS SEPHS1 SEPTIN10 SERBP1 SERP1 SET SETBP1 SFT2D3 SFXN1 SGO2 SH2D1A SH3BP1 SHCBP1 SHLD1 SHMT2 SKA1 SKA2 SKIC8 SLBP SLC16A1 SLC16A14 SLC1A4 SLC25A3 SLC25A4 SLC25A46 SLC25A5 SLC27A2 SLC2A5 SLC30A5 SLC33A1 SLC35B1 SLC35F2 SLC35F6 SLC38A1 SLC38A10 SLC39A14 SLC39A7 SLC39A8 SLC44A1 SLC5A3 SLC7A1 SLC7A5 SLCO4A1 SMC2 SMC4 SND1 SNRNP25 SNRPD1 SNRPD2 SNRPE SNRPF SNRPG SNX25 SNX29 SNX5 SPAG5 SPATS2 SPC25 SPCS1 SPCS2 SPCS3 SPDL1 SPTBN1 SQLE SREK1IP1 SRM SRP19 SRP72 SRPRB SRSF1 SRSF2 SRSF3 SSPN SSR1 SSR2 SSR3 SSR4 ST6GAL1 ST6GALNAC4 ST7 STIL STMN1 STOML2 STRAP STRBP STT3A STT3B SUB1 SUGT1 SURF4 SUV39H2 SYNCRIP TAF4B TATDN1 TBC1D8 TBL1XR1 TCF19 TCF3 TCP1 TCTN3 TDG TDP1 TENT5C TEX30 TEX9 TFB2M TFDP1 TFRC TIMM17A TIMM21 TIMM23 TIMM23B TIPIN TK1 TLE1 TM9SF1 TMED10 TMED2 TMED3 TMED5 TMED9 TMEM106C TMEM126A TMEM14A TMEM156 TMEM200A TMEM208 TMEM214 TMEM256 TMEM258 TMEM263 TMEM70 TMEM97 TMPO TMT1A TNFRSF17 TOMM22 TOMM5 TOP2A TP53INP1 TPD52 TPGS2 TPRKB TPX2 TRAM1 TRAM2 TRAPPC2L TRIM59 TRIP13 TROAP TSEN15 TSHR TSLIG3A TSLIG3B TSPAN13 TTK TUBB TUBG1 TUFM TXNDC11 TXNDC15 TXNDC17 TXNDC5 TXNDC9 TXNL1 TYMS TYW3 UAP1 UBA2 UBA5 UBE2C UBE2D2 UBE2G1 UBE2J1 UBE2T UBE2V2 UBXN4 UBXN8 UCHL1 UCHL5 UCK2 UFD1 UFM1 UGGT1 UHRF1 UMPS UPP1 UQCC6 UQCRB UQCRQ URGCP URGCP-MRPS24 USO1 USP14 USP48 UTP4 VAMP1 VDAC1 VOPP1 VRK1 WDHD1 WDR12 WDR33 WDR4 WDR43 WDR54 WEE1 XBP1 XRCC5 YEATS4 YIF1A YIPF5 YWHAQ ZGRF1 ZNF706 ZNF827 ZWILCH ZWINT
Column: Table_1.xlsx-S3-DEGs-Unnamed_108

Genes (187): ABCA1 ABCC3 ACRBP ALOX12 ALPK1 AQP9 ARHGAP26 ARRB1 ASAP2 AXL BATF2 BCL6 BTNL8 C19orf33 C2 CACNA1A CALD1 CALHM6 CASP5 CAVIN2 CCL2 CCL8 CCNA1 CCR1 CD274 CDKN1C CEACAM1 CFLAR CIMAP1B CLEC12B CMTM5 CREB5 CSF3R CTDSPL CTTN CXCL10 CXCL11 CXCL5 CXCR1 DAB2 DDX60L DEFB1 DHRS9 DNM3 DOCK4 DRC8 EGF EGR3 ELOVL3 ELOVL7 ERICH3 ETV7 FAXDC2 FFAR2 FGD4 FMNL2 FOSB FPR1 FRMD3 FYB1 GAS2L1 GBP1 GLUL GP1BB GP6 GPR84 GRIN3A GUCY1A1 GUCY1B1 H1-0 H2BC21 HES4 HESX1 HGD HORMAD1 HSPA6 ICAM1 IDO1 IFIT3 IFNB1 IGF2BP2 IGSF6 IL1RN IRAG1 ISG15 ITGA2B ITGB3 ITGB5 JAK2 JUP KIAA0319L KIAA1958 KLHDC8B LAMP3 LGALS3BP LGALSL LILRB3 LRG1 LTBP1 MCTP1 MFAP3L MLH3 MMRN1 MOV10 MPL MS4A14 MS4A7 MSN MSR1 MTURN MYLK NABP1 NAIP NEXN NFE2 NTNG2 P2RY12 P2RY14 PARP9 PDE5A PDE6H PDZK1IP1 PF4V1 PGAP1 PLA1A PTGS1 PTPRE PTPRO RARA RBM43 RGL1 RHOBTB1 RIGI RIN2 RNF144B RNF24 SAMD4A SAMD9 SAMD9L SCARF1 SCGB1C1 SCGB1C2 SELP SEPTIN4 SEPTIN5 SERPING1 SIGLEC1 SIPA1L2 SIRPB1 SIRPB2 SLC11A1 SLC22A4 SLC24A3 SLC25A37 SLC6A12 SMAD1 SNN SPATS2L STK17B STON2 STX3 SYTL3 SYTL4 TAGAP TAL1 TFEC TFPI TGFB1I1 TGM1 TLR4 TMEM140 TMEM158 TMEM255A TNFRSF10C TNS1 TRAFD1 TREML1 TRIM14 TRIM58 TRIM6 TUBB1 TYMP USP25 XAF1 XK ZNF366 ZNF684
Column: Table_1.xlsx-S3-DEGs-Unnamed_110

Genes (212): ACOT7 AGMAT ALG14 ANLN ARHGAP11A ARHGAP42 ASPM ATAD2 ATXN1 AURKA AURKB B9D1 BAG2 BCL2L11 BHLHA15 BHLHE41 BIRC5 BRCA1 BRI3BP BRIP1 BUB1 BUB1B CADM1 CAV1 CCDC34 CCNA2 CCNB1 CCNB2 CCNE2 CD8B CDC20 CDC25A CDC6 CDCA2 CDCA3 CDCA5 CDCA7 CDCA8 CDK1 CDKN2C CDKN3 CDT1 CENPA CENPE CENPF CENPK CENPM CENPN CENPS-CORT CENPU CENPV CEP128 CEP78 CHEK1 CKS2 COBLL1 COCH COL4A4 COQ3 CORT CREM CTLA4 CXCR3 CXCR6 DENND5B DEPDC1 DEPDC1B DHFR DLGAP5 DONSON DSCC1 DTL DTYMK DUT DYNC2I2 E2F7 E2F8 ECT2 ELL2 ESCO2 ESPL1 EXO1 FANCI FBXO16 FCRL5 FOXM1 GCSH GFPT1 GINS1 GINS2 GLCCI1 GTSE1 HELLS HJURP HMGB3 HMMR HSPA13 IGH JAKMIP1 KCNN3 KCNQ5 KIF11 KIF14 KIF15 KIF18A KIF20A KIF2C KIF4A KNL1 LAMC1 MAD2L1 MAN1A1 MAN1A2 MANEA MATR3 MCM10 MCM2 MCM4 MCM7 MDFIC MKI67 MND1 MTFR2 MTHFD1L MYBL2 MYO1D NCAPG NCAPG2 NCAPH NDC1 NEFH NEK2 NSD2 NT5DC2 NUF2 NUSAP1 OIP5 OSBPL10 PARM1 PARPBP PBK PDIA5 PERP PHGDH PKHD1L1 PLK4 PLPP5 PLS3 POGLUT2 PPOX PRC1 PRR11 PSAT1 RAB40B RAD51 RAD51AP1 RGS13 RNGTT RRM1 SACK1D SCIN SDC1 SEC11C SEC24A SEL1L3 SH2D1A SHCBP1 SIRPG SKA1 SLC16A1 SLC16A14 SLC1A4 SLC27A2 SLC2A5 SLC35F2 SLC35F6 SLCO4A1 SMC2 SMC4 SPATS2 SPC25 SRM SRR SSPN SSR3 STIL STMN1 SUV39H2 TFDP1 THEMIS TK1 TMED2 TMEM156 TMEM200A TMEM97 TOP2A TOX2 TPD52 TPX2 TRIP13 TROAP TSHR TTK TYMS UBE2C UBE2T UHRF1 UPP1 WDHD1 WDR76 ZNF367 ZWILCH
Column: Table_1.xlsx-S3-DEGs-Unnamed_112

Paper: PMC10912564 (part 6 of 10)
